Paper: PMC3795390
Source: Rummagene, which extracts columns of genes from supplementary tables. Genes are given as human symbols even where the study used another organism, and not in the table's order.

Column: v1.xml-TABLE_3-Nearest_Gene
Genes (5): SLC4A4 ABI3BP ATL2 LRRIQ3 HAS1

Column: v1.xml-TABLE_4-Unnamed_0
Genes (18): TPH1 HTR1A TAAR6 COMT CRHBP NTRK2 SLC6A4 LSAMP AKT1 CRHR2 ACE HTR2A NOS1 NGFR FKBP5 CRHR1 ADRA2A DRD2
